Paper: PMC12775068
Source: Rummagene, which extracts columns of genes from supplementary tables. Genes are given as human symbols even where the study used another organism, and not in the table's order.

Column: 41467_2025_68037_MOESM10_ESM.xlsx-S1-Unnamed_16
Genes (5): GALNT7 GALNT3 MUC2 GALNT2 KLK2

Column: 41467_2025_68037_MOESM12_ESM.xlsx-S3-Mass_spectrometry_instrument
Genes (28): KRT10 PXDN SHROOM3 H2AC4 DCD FLG KRT2 S100A7 DNAH8 MYO15A MUC2 HRNR KRT9 KRT1 KRT5 KRT6A EIF3J CSTA KRT14 FN1 SETBP1 KRT6C HSPG2 H4C1 EEF1A1 ALB H3C1 KRT16
